Source: Rummagene, which extracts columns of genes from supplementary tables. Genes are given as human symbols even where the study used another organism, and not in the table's order.

Genes (826): CYB5B, DCXR, MYH14, UBE2S, CAST, H2AZ1, MAFB, HERC6, LYN, LIG3, SYNGR3, NUF2, HAPSTR1, KLF3, RPL31, MCM6, STEAP3, ILF3, CDC42EP3, HIF3A, RAB12, PRTFDC1, IARS1, DIRAS3, IQGAP2, BCHE, GABPA, WDR62, NFIB, SLC44A1, NUP188, CD274, DIMT1, HIPK4, CDK5RAP2, BCOR, QKI, COL5A1, VTI1A, MMP10, CENPA, CDKL1, NCAPG2, IDS, FIGNL1, CKS1B, RAD51AP1, ZNF333, TAF7L, SKA2, FASTKD4, NDUFB8, PRC1, CDKN3, UCK2, GLIPR1, CYLC1, AGPAT3, GPR4, PNMA2, CD33, BGN, SLIT2, PTGDR, RUNDC3B, N4BP2L1, TMEM35A, TRIP13, DSC3, SLC19A1, RFC5, SCARB1, LCN1, ELMO1, DNAH3, TANC1, DSTN, HID1, UBE2C, LMNB1, PRMT2, NEFH, DEPDC1, TMEM242, NFATC2, MEF2A, ASCC2, HSPA12B, MAPK8, TUBE1, BOK, FBXL13, RNF152, CBS, SORBS1, SYNCRIP, CDCA3, NT5C2, PARD3B, MSH6, BRCA1, ZC2HC1A, CENPH, EMC1, ARRB1, ROR1, RTL8C, JUN, FTH1, TIMM44, HSPH1, LYAR, LDB1, DST, MKI67, UBXN10, WBP11, RNF6, OR2T35, UBE2T, SKA1, AK5, FMC1, NSG1, LAPTM4B, KIF18A, CASP8, TSKU, TES, ECHDC1, A1BG, TMEM40, STAG1, CELF2, SDK2, KIF14, SYNRG, CABLES1, INTS13, RBM26, DDIT4L, USP53, AKAP7, ZMAT1, MAPKAPK5, TMPO, TMC5, BTNL9, DEPDC1B, HMGB2, CYP26B1, ANKH, NUP62, CCNB2, MISP, STEAP1, CDC45, NUDT15, ARMCX2, AURKB, AOX1, ADAMTS9, LTBP4, FST, PSAT1, ASNS, TUSC3, HYI, KIAA1328, NUP205, KCNMA1, CKS2, IGFBP2, SLC16A8, RRP7A, UNK, FCGRT, BTN3A3, ASPM, HLA-DPB1, HIPK2, PDCL, MAP2K7, CITED2, BCAT1, CIRBP, KLK15, ITGB5, SLC5A6, RANBP1, CLEC11A, GAS2L3, MAP4, LYPLAL1, EDIL3, NDC80, ITSN2, CLU, LARS1, ANKRD1, NPTN, ZNF277, PBK, CHEK1, SOCS7, MCM7, CPEB4, SACK1D, TSEN15, GAL, FLT1, MIS18BP1, KCNN4, TOM1L1, SEC14L2, ARTN, CPT1A, MEIS2, GML, ITGB3BP, SERPINB1, ZNF540, PCLAF, SERPIND1, RASL11A, PPHLN1, TAGLN, IL32, DCPS, PPP1R3C, PLAC9, MAP1LC3A, BRD1, PSTPIP2, TMED4, ATXN3, KALRN, SLC7A5, PDE8A, EBP, PSME4, SAP18, PDGFA, MGST1, PRPF4, VPS39, APEX2, UGCG, MYL5, XPOT, CAMK2A, SMYD2, NECTIN3, MIS18A, ETV6, SNCA, CENPV, CEP44, ZNF608, NMT2, KY, NPM1, PSPH, PIR, ERCC6L2, SARNP, USP15, GCC2, SOX12, NDUFB4, BCCIP, DNASE1L2, FUCA1, POLR1E, CPT1B, RECQL5, RNASET2, ALOX15B, FTCD, GALNT7, NEK2, CDK8, KIF23, EEF1A1, ARFGEF2, G6PC1, DIP2C, C6orf62, CLDN7, DLGAP5, ALDH1A2, CASP10, APP, DNAJC4, GPALPP1, CKMT2, NICN1, TIMM21, AKAP12, EXOG, ARHGAP28, SGO2, DMD, E2F7, TOMM40, PARP10, LTBP3, GEMIN6, UPB1, BUB1B, EEF1A2, NUP160, APH1A, ROPN1, NUP88, G2E3, MRPS5, CNR1, MRPL35, ELMOD1, ZNF43, TRIM16, SULF1, PPP2R2D, DEK, CCNL1, ADAMTS18, FKBP1B, SRP54, MCM2, PRSS23, TNNT3, UCHL5, MELK, NCAPH, MIS12, ZC3HAV1, ACTR6, GEMIN4, STAU2, EFEMP1, SNX5, BEX4, FEZ1, TNFRSF11A, ECT2, ZNF358, SENP6, CFAP298, ADAM23, MCM10, DIO2, GRK6, DUSP8, MED12, H6PD, PLIN2, TNS3, PTPN6, HBEGF, PLA1A, PER2, PTGS1, IL23A, GGH, E2F4, CHST7, SCD, TACC3, MCM5, PHF19, CXCL16, CD55, ELF4, SYT8, OCIAD2, CCNB1, RCAN1, AMIGO2, ZRANB2, APOH, CCDC177, PRIM1, MTCL2, TRMT6, ICA1L, CENPK, BRWD1, ART4, SLCO2A1, TENT5C, ILKAP, LAS1L, RASSF2, EXOSC4, TPGS2, TXNDC5, TARDBP, ADAMTS6, ANP32E, SKA3, PLK4, CXCR4, DRD2, MAD2L1, TCN2, TFAP4, RPL13, WDR4, STK3, SLC25A24, AIFM2, CBX5, CLDN1, NEBL, ABT1, FNDC5, PAK5, SAMD4A, DNA2, PDSS1, ANLN, CXCL6, ZNF580, SFN, CHRNA10, CCDC22, SAP30, PCGF3, SOCS6, ABI3BP, IGFBP7, SRGAP3, DHCR7, TNIK, TMEM217, RUVBL2, NAMPT, TTK, CPSF2, TTLL9, CDC14A, ABCG1, PPP2R1B, RREB1, SPRY4, TGFB2, ACAD10, ADGRG3, BHLHE40, MMP7, FH, BABAM2, EML5, AMMECR1, NFATC2IP, CDH11, ZCCHC7, TAL1, ACAT2, GPR34, SDHA, ANO4, HTR4, CCNA2, GPSM2, AQP6, ZNF579, BMP7, ESX1, COQ3, MMAB, PPIH, TFPI2, LDLR, STAT3, TBCD, EPB41L4B, ITGB4, GABPB2, AFF3, CLSTN3, LSM6, KNL1, IFI27, PIP4K2A, HACD2, OTUD7A, COL27A1, UHRF1, DYRK3, RTTN, SOX5, RAD51, CAVIN3, NSMAF, FANCM, MYORG, LEFTY2, DELE1, KLF12, PDXK, LPP, EXOSC9, CCDC88A, TRIM62, HK2, LRRC17, PLTP, SLC2A12, UBAP2L, LDB2, ERO1A, VPS13C, USP48, KLHL13, BMP2, MN1, PHLDB2, XRCC4, LIMS2, ACKR3, PGRMC2, GAB2, PLEC, FOXM1, CLASP2, FRAS1, ZNF564, CYYR1, WASL, GPR39, AKT3, SLC4A7, CENPF, CENPE, PARP1, RYR3, ATIC, CALD1, VAV2, TFPI, MAOA, CEP76, CTDSPL, NLGN4Y, CIP2A, PKMYT1, NPHP1, KCNMB1, ZWINT, PPIA, ZNF91, ZC3H7B, GOT1, NFYC, TCF3, ANGPT2, FABP5, IFI27L2, KBTBD3, BUB1, AKR1B10, LCN10, CSRP1, PCDH17, IDI1, ADCY2, ATP13A3, RNF180, SLC28A1, PRKCB, HCFC1R1, MOB3C, B3GALNT1, BIRC6, DLG1, YES1, SCML1, BCAM, CSGALNACT1, ATP6V1D, FOXC1, MEX3B, ERBB2, NSD2, SHMT2, NQO1, MED28, AURKA, FKBP8, B4GALT6, TFRC, NETO2, MYH13, YARS1, TACSTD2, ACYP1, TBPL1, PAX8, FADS3, HMMR, PNLDC1, CARD18, DNASE1L3, NDRG4, BOP1, CEP126, CDC42BPA, MTHFD2, CHD2, SLC25A15, CD6, FYCO1, TNFSF18, NAV3, PDCD2, PTGR1, PYCARD, TOX2, SLC25A29, ROCK1, PDLIM5, ACSL3, ARHGAP19, MCHR1, INSIG1, KIF4A, TUBGCP6, KLK12, KRT7, ZNF77, PROX1, AHI1, WDR12, GALNT10, TOP2A, BCL2L12, FAM107B, CLYBL, PDK4, ELF3, SULT1A1, TPX2, GBX2, COL4A2, CDCA7, MOB3B, ESF1, TOMM22, SLC18A3, OIP5, TUBD1, ERBB4, FNBP4, ATP6V0E1, AMT, CYBA, NIP7, PITPNC1, TOX, CFAP44, BIRC5, SHCBP1, ABHD10, KIF2C, MEST, CENPL, SRD5A1, RAD21, NIPSNAP1, ZNF292, FLVCR2, EIF4EBP1, CRTAC1, CCDC59, PLK1, NRF1, CDCA8, SPC25, TSEN54, GCDH, FNBP1L, LGALS8, CDKN2C, ANGPTL4, ABCA2, C2CD4C, MEGF9, MUC1, YRDC, CEP55, CTSC, NRDE2, USP37, INPP4B, NOM1, ARSF, ZDHHC20, DIPK2B, HOXB1, EXOSC8, PPP3CC, ABI1, SQLE, PLA2G4A, MGST3, COBLL1, SMC4, RACGAP1, NKTR, PITPNB, NBEA, NFAT5, COL4A5, ATAD2, RPL19, CDC20, SAPCD2, PLEKHA7, CD40, TMEM63A, NEURL1, PLEKHG1, DNAJA4, DOCK9, RTP1, AIG1, SPATS1, ATOH8, KIF11, LMCD1, MRAP2, TPM1, NEGR1, C6, PDE4D, SPAG5, CACNB1, COMMD2, AGTPBP1, PIF1, RNF182, GINS2, BLK, MTFR2, CPSF6, ARL5A, PPP1R13L, GJA4, IPO9, PGGT1B, FAIM, SP6, GRB10, SMC2, RGCC, KIF20A, SLC66A1, ZDHHC21, ZNF626, H1-6, FHOD3, CAPG, SH3GL1, RIGI, G6PD, LYPD1, NOXA1, P3H2, ASIC5, ASAP1, IL33, NXPE3, SNRPA, CDC7, COL4A1, CDKN2A, KCNE1, PVR, CTLA4, PAICS, TMPRSS11B, APC2, GPR62, PFAS, RRM1, RRM2, MET, HNRNPH1, BCAP29, PFKFB1, KISS1R, ACTR5, STRC, PNPLA4, CPA4, GNG12, SEMA3A, PTBP1, ELAPOR1, ESR1, HYCC1, TRAPPC10, PBRM1, OSGEPL1, C9orf40, TRIM4, GLIPR2, ITSN1, GSTT1, CREB3L2, KATNBL1, POLQ, NASP, PACS1, SLC40A1, PWP2, KCTD17, DARS1, SLC32A1, ABCA6, MAP3K14, P2RX7, MPHOSPH9, NDN
Column: 1471-2164-9-264-S1.xls-Supp_Table_1-Unnamed_1
Caption: expression patterns, i.e. their expression either increased or decreased over passage numbers. We identified **1**  Additional file 1This table lists the 1103 differentially expressed genes identified in HUVECs  Click here for file

Genes (632): FZD2, VTI1B, OSTM1, MR1, HSD3B7, SPTBN1, SF3B3, BAZ2A, CNIH3, MAP2, S1PR3, HLA-DMA, HEBP1, CPT1A, ABCA8, GSK3A, DOCK8, GSE1, GK, NFXL1, SLC39A6, FTO, ENPP1, YWHAB, FGG, EFNB2, RBPJ, HSPA1B, KLF5, EDIL3, PAK1IP1, PCDH18, WNT16, ATAD1, FOXF1, SNX2, RAB11FIP2, AGGF1, CST3, TCOF1, PXDN, E2F7, ABHD12, CD300LG, LAMTOR3, COL15A1, TRIM59, SPATA20, DKK3, ACYP1, IRAG1, GABARAP, PLPP3, MACROH2A1, TRHDE, ANTXR2, ECPAS, PRKCA, PACS1, INHBA, BBX, IFNGR2, NAT1, CARD10, MED16, GREM1, SYNPO2, AHCYL1, PENK, TFAP2A, GNAS, VPS26C, GCNT1, PPP1R12A, SRSF10, BACH1, DAPK3, SLC4A7, AKR1B1, RNF4, C9orf85, ACTA2, PTGIS, ZC3H6, CRHR1, NIPSNAP3B, SLC1A2, TPM4, CHST10, EVI2A, ADAM10, TRAFD1, COL4A2, METRNL, SLC37A3, TIA1, HTR7, LSM14A, COMMD7, GCA, SERAC1, STK4, ANK2, EPAS1, AMIGO2, MYL5, TTC39C, AK8, NOTCH2, SUZ12, RPL29, ZNF664, WDR41, ENPP2, HOXB3, NAP1L2, PPP3CA, NDFIP1, EDC4, PITPNC1, SERPINI1, ORAI2, FKBP7, CCN4, MAPK13, CARD19, CBFA2T2, PTPN13, ZNF451, PCDHB6, RASGRP2, SFRP2, LAMP2, VAT1, RIDA, COL5A2, FAM20B, CLEC3B, NGF, PPL, ITM2C, HSPA2, CNN1, FBXO4, TUB, BBS7, CDIPT, ITGB1, MAP3K20, RICTOR, RAB11FIP1, ELL2, SH3YL1, OPN3, CSPG4, MKX, SRPK2, WNT6, SLC22A4, SLC75A1, SPAG9, BTBD7, SNX24, RRM1, B3GALT2, SLMAP, MTFR1, RFK, KATNBL1, IGFBP6, RORA, ICMT, SLC9A9, RGCC, RAB1A, AIF1L, IL6, SLC39A14, MID1, FOXQ1, NXN, KIT, ALDH1A3, CLEC4D, HSPB2, PHC2, PERP, ANXA5, MOCOS, ZFX, PLEKHA5, ECM1, SMC1A, HSD17B12, BCLAF1, FSTL1, FDX1, CCNDBP1, YWHAE, SPRED1, ARHGAP12, DUSP7, RAB3B, NFKBIZ, KCTD18, FAM13A, DSP, ETHE1, PIGU, C1orf21, ARSJ, NRN1, IGFBP3, PHLDB2, SELENOK, ELMOD2, MEOX2, VAMP1, WWC2, FOXP1, SCIN, PSPC1, IL6R, MYO1E, PPIL3, IER2, NR3C1, ZNF75D, PRDX2, RBM22, ARHGAP20, SRSF9, DDIT3, DICER1, USP40, YBEY, PTER, NFIL3, ALG6, LUM, ZNF281, LDB2, SLC12A6, KLF7, NANOS1, PTGR3, CKAP4, CCN5, NENF, UBAP2, THRAP3, H1-10, TMEM35A, AMPH, TUBB, FHOD3, CRIM1, PLA2G4A, TNFSF9, MMP11, GLUL, FIG4, H3-3A, KLHL27, EIF4E3, DCUN1D1, TFDP1, TMEM237, SRI, KLF3, KRT3, MTCL1, HMGN3, IL13RA1, NID2, COL21A1, WNT5B, GTSE1, SSX2IP, LBH, KAT2B, PDHX, LRRFIP1, JAK1, BLOC1S2, TMEM200A, PODN, GALNT12, SRPK1, ETV1, SDC1, THOC2, ATP11C, VDR, GNAZ, DST, GATAD2A, CBX5, ADAMTSL4, CDH10, BEND6, SNED1, RUNX2, CHD6, KREMEN1, TAX1BP3, CADM1, S100A10, THTPA, TRIB1, TUFT1, KDM2A, LRRK1, AMOTL1, LOC389831, EIF4EBP2, PRRC2B, LCMT2, GRIA3, ABI3BP, L1CAM, ZNF106, MLF1, SEL1L, AGO2, TPK1, PLG, MSI2, FBXW7, SLIT3, CLIP1, PCSK9, GBP3, SLC30A1, H2BC12, KCNB1, COL27A1, RAB31, RMDN1, PTPN11, OLFML1, MPRIP, OXTR, PDE1C, MAP3K7CL, CPZ, TPBG, PSPH, RABGEF1, RHOU, ANXA4, COL14A1, EDNRA, NRIP1, ACVR1, PDGFRL, ISYNA1, ME3, CDC37L1, SERINC2, CDK2AP1, SLC66A3, FYCO1, SLC1A5, PLEKHA2, PGRMC1, NLGN1, ATP6V0E1, PTCRA, PABPN1, PICALM, INSIG2, TLE1, TECPR2, COPZ2, DUSP1, CHN1, SCRN3, POLH, ARL6IP1, DPH3, DAAM2, HOXA7, UQCRB, CYSTM1, CSTB, RASSF2, MYBL1, ZNF426, WIPF1, DESI2, PDE7A, TRIP12, MCM3, GSTM5, TEAD3, CHD1, GNAI1, SLC35D1, TBC1D13, ULK2, PCOLCE, CCDC186, STXBP6, F3, ARID1A, MEIS1, HMOX1, IFI27L1, SCG5, OSBPL9, YME1L1, ASPA, LIPA, VIT, SLC16A2, CMKLR2, BID, ZMAT3, FXR2, RBM39, NIPBL, PHF13, MMP14, LAMC1, ATL1, CWC27, HDAC1, CCDC14, IL13RA2, BABAM2, LDLRAP1, ATP1B1, ZC3H13, NID1, ZBTB1, IDS, KCTD10, PUDP, P2RY14, LURAP1L, PARVA, LUC7L2, HOXA11, PRSS22, AK5, NQO1, TBX5, AGPAT3, DDI2, EDEM3, CCNB1IP1, RBM24, MYH9, MAGI1, NOVA1, LPXN, C1orf50, GALNT14, RPL13A, CD55, VAMP4, MAGED4, WFDC1, DDAH2, NCOR1, GRAMD2B, CRABP2, ANGPTL2, UTP20, TIPARP, CXCL1, ARSB, PBX1, ARMCX3, P4HA1, STXBP1, TBX2, ABCF1, BPNT1, ETNK1, MSTN, STMN3, UBE2B, ECM2, RAPGEF6, ZMYM6, ZNF654, GPNMB, PTP4A1, CEBPZ, MBP, CPNE1, RAB27A, KIAA0232, EIF1AX, PLOD1, COL16A1, TENT5C, SERTAD4, SMARCA2, CREB3, APP, DUSP4, CD248, CREBL2, NAP1L1, KPNA6, TRIM44, NRBP2, MAP4, PLXDC1, FADS1, RPN2, ARHGAP1, SRSF5, IER3, RASGRF2, BMP2K, RSBN1L, MKNK1, PRKAR2A, DIXDC1, PPP4R3A, DAZAP2, STT3A, TMEM43, TCF20, LRRC8A, SLC25A14, DYNC2H1, PLPPR4, TRIM16, ALPK2, TLE4, SESN3, SOAT1, RPL26, APBB1IP, SEC23IP, PDGFD, DAP3, CSTA, OMD, LIX1L, CXXC1, DLG5, SDC4, UBE2L6, RANBP9, CLGN, EPOR, OSMR, TMEM97, FAM162B, MAPK1IP1L, CCN1, HCFC1, ATP13A3, MSRB3, GHR, ATP6V0D2, STC2, TNS3, ALCAM, C1QTNF3, STON2, SELENBP1, RBM19, ARHGAP28, MAN1C1, NDN, PLEKHG4, ZNF516, ROBO2, SMC5, ARMC1, CREB3L2, TNRC6A, ADRB2, NAPA, IGFBP5, GCFC2, FBXO9, ACADVL, DAPK1, SGK1, MASP1, SNX9, PPP1R3D, ZMIZ1, LOXL3, ADH5, ENPP5, GFPT2, LRP6, CTNNBL1, FBN1, FLRT3, DDHD1, STIM1, RPS6KA3, PPP2R5E, EMILIN1, DUSP22, C21orf91, RGS7, RCAN2, ZNF135, ETS1, SLC1A1, HSPB6, TCIRG1, SHISAL1, DHRS3, TENT4B, NAV2, HYCC1, PPP1R3C, CNTNAP5, BACE2, DEPTOR, RIT1, APPL2, GOLPH3L, NPTX1, CNTN3, PCDHB14, PTX3, ZFTRAF1, SMARCD3, FOXO3
Column: 1471-2164-9-264-S2.xls-Supp_Table_2-Unnamed_1
Caption: ones, we identified 787 non-redundant common DE genes which are listed in Supplemental Table **2**  Additional file 2This table lists 787 non-redundant common differentially expressed genes identified in NHDF cells  Click here for file

Genes (1176): IGSF8, MAPK3, RACGAP1, CSRP2, STAT1, BAZ1A, CTBP1, FOXF1, CD59, SRI, ERAP1, LITAF, GIT1, APC2, NDUFA1, GGA2, NCOA2, NUDT6, ANK3, AKT3, PTGER4, PTMA, PSME2, MMP14, DLG1, LIMA1, GOLGA2, FAIM, RAB5C, SERPING1, PHB1, TACC2, NFE2L3, SRSF2, PPIH, GRK5, BMPER, TRAF3, CARD10, ETS2, RAD23B, MCM7, UBE2C, MET, NR4A2, HMGB2, WIPF1, SORBS1, BACE2, ANP32A, RASAL2, CCNE2, INVS, PARP1, TNFSF18, HELZ2, TFRC, EXTL3, GLRX, GLUL, TP53I3, FADD, NRIP1, NPM1, CD79A, HSPG2, BRAF, HNRNPK, RAB6A, IRAG1, NR3C2, PHLDA1, SLC7A5, ADAM19, GNG2, F2R, NFAT5, AZIN1, SHROOM3, NFKB2, HNRNPAB, SGK1, VEZF1, NOB1, CREB1, TNXB, PTP4A2, RBBP4, CCNDBP1, PIGR, HSPA9, PGGT1B, WDR5, CCK, ATF4, WNT7A, TERF2IP, ZNF622, SNRPB, NSMF, THBS1, CD44, PLAGL1, NFKBIE, ANGPT2, MGP, G6PD, HSPA1A, MAP4, GLI3, SCARB1, UBE2D3, CDC6, RAD18, ZFPM2, GLS, CXCL12, DHX9, RRM2, SCHIP1, MAP4K4, PTX3, PENK, KLF4, STON2, BUB1, RARA, CRIM1, RORA, ITGB3, PRKG2, COLEC12, PDK4, RIN2, MNT, KRT10, YEATS4, SIGLEC6, RAP2A, MADCAM1, EIF3E, TNFRSF21, ID1, ACO1, FMR1, KRR1, TNPO1, PHIP, ISG15, APBA1, LYVE1, TAF6, RASGRP2, DST, SLC25A5, NOTCH3, ACTA2, BNIP3L, SNX2, PDCD4, EFNB2, CLIC4, CLU, DLAT, TCN2, DPP4, MCM5, NXN, CTSS, SPRY2, CAT, FGF2, CACNA1C, TOPBP1, HEXA, CD47, LOX, TBC1D1, CDH2, BCL2, JAK1, UBE2L3, SOX9, ANKRD6, HDAC7, CNR1, NRP2, PGS1, SPTBN1, ENPP2, MYEF2, VCL, DNM1, MCM3, MDM2, CDC37L1, STMN2, CASP8AP2, NAT14, CYP1B1, YAP1, ARHGAP5, FNBP1, SSX2IP, ITCH, SULT1A1, CORO2B, CD24, LIPA, DSP, CD34, SLC5A1, TFDP1, PLCG2, NUP62, POLR2A, CDC42EP3, CTSC, PICALM, PCOLCE, CP, PKP4, ETS1, SNRPA, GALNT7, PTGIS, NOLC1, SMAD4, MYC, EEF1A1, RRM1, CYP4F3, NEU1, F2RL1, ZEB1, UNC5B, HOXD10, IRF3, FST, MX2, CD9, GABBR1, SMARCC1, FXYD5, AGTPBP1, FOXP1, CENPH, TNIK, AKT1, CLASP2, CYP51A1, PRDX2, BMP2, PDE4DIP, CRABP2, KHSRP, PDLIM1, INCENP, TRIO, RBP1, ADRA2A, HDAC1, TYR, SYNRG, LPP, CDC7, IGFBP2, CASP8, EFS, TFPI, JUN, PRC1, MAPK12, KCNH2, AGT, CYP1A1, HGF, VTI1B, TGFB1, AKAP1, NCAM1, TIMM44, DIP2A, HMGN3, OAS1, MZF1, CCND2, FZD10, ADH5, FBXO5, WNT5A, TRIM24, MSTN, CNTN3, SLC6A4, PPP1R8, OMD, GNPNAT1, SNAP23, LDB2, ICA1, CAVIN3, DCTN1, PEG10, EXOSC4, BUB1B, TGFB1I1, CDH11, CTSA, AKR1B1, BCL3, EXOSC9, RAB13, CDCA3, CYB5A, HSPA8, RNF19A, LXN, COL3A1, IL6, RASSF2, FBLN2, PLA2G4A, NFIB, SELENOP, RBPJ, TGM2, NEDD4L, GRIN2B, IGFBP5, PLEKHO2, CASP3, EEF1A2, EDNRA, RP2, GAL, CENPE, SNX5, BGN, VTI1A, F3, TTK, GRM5, FKBP1B, CASP4, GBA3, RASA1, ACVR1, ASPM, RIDA, GIPC1, SLC40A1, VAMP1, RFC3, NET1, FZD6, CDK2, FABP5, IMPA2, RBM14, BICD1, FN1, IGFBP7, MC2R, OASL, DAO, PTN, MAP2K7, CDK7, SLC31A1, RGS2, SEMA3C, POPDC1, CDKN3, ASAP1, PRNP, CDKN1A, KIF23, HDAC4, CSF1, SECISBP2, IFNGR2, UACA, GPX1, PRKCA, RUNX1, SIAE, RTN4, NR4A1, SCD5, TNFAIP8, RO60, UBE2N, VEGFA, PRPH, IGF1, PLEC, ADARB1, EHD1, RASA4, NPTX1, PTGS1, LIMS2, SKAP2, SOX11, TST, PMAIP1, PTGR1, ETV6, XPO4, STRN, RNF111, MCAM, MYO10, FUS, ARFIP2, NUP98, HMGA2, CLSPN, SAP30, PIR, SOCS1, GFRA1, CNTNAP1, MAP2, DCUN1D1, KIF11, DNAJB1, CAD, DKK1, TNS3, ZNF74, ELMO1, GPT, H2BC21, MLPH, H2AX, TRIM10, RAC2, CSF1R, GULP1, SLCO2A1, SOX17, TACC3, ROBO2, NHS, TP53, PITX1, ADRB2, OGT, EMP2, LMNA, TMED2, ILF3, ARL6IP1, FKBP11, NCOA7, BUB3, CENPA, SOCS2, ACSL1, PSEN2, SCG5, PDE4D, GPR4, PITX2, PSAP, NEK2, SMC3, TERT, EXOC1, DUSP4, DAP3, VEGFC, NTF3, MBP, ATP7A, TXN, TP53BP2, SMC4, NFE2L2, GORASP1, MIF, BTG2, TXNIP, HSPA4, CRYAB, ATF5, TMF1, BID, ACVR2A, NISCH, VCAN, MTHFD1, IER3, RB1, ID2, ZMYM2, RFC5, OXTR, CSRP1, BCL2L11, DCLK1, NOS2, SHC3, ZNF335, CXCL6, GOPC, STIP1, KCNK3, LASP1, PRPF40A, PTGDS, TMPRSS15, ALDH1A3, MYO6, CPS1, RAC1, MAP2K4, STX12, PTPRM, KAT2B, TTLL1, THBS2, DIAPH2, RHOU, SULF1, PERP, ARF4, DDR1, HCK, RPS6KA4, BNIP1, GNAI1, ARL2, JAM2, HSPH1, LPXN, CFD, PPARG, BMP1, ERO1A, SPARC, FEN1, FGD1, NAT1, UBE2G2, NOTCH1, GALNS, FYN, HSPA2, TPM2, RAB11A, KLF7, GABBR2, ADM, RGCC, RHOA, COL4A5, PTH1R, NECTIN3, PIGK, NGF, EZH2, AMT, MAD1L1, CDC42EP5, EPB41, GPX3, CDKN2A, FOXM1, PTGS2, EPHA4, MAGED1, FOXF2, MPP3, NID2, SLC39A2, FKBP4, PPP1R13B, PRKAR2B, SUPT5H, TFAP2A, NDC80, DNAJB6, CTRC, RBMS1, ATF3, EIF5A, RAB27A, RPH3A, ICAM1, RAB3B, UBE2J1, FLT1, SOCS6, AKAP13, RCAN1, CD81, IGFBP3, CCNG2, CCNB2, HDAC5, SSR1, PSEN1, ABCF2, MBNL1, EXOC5, PLK4, ANGPT1, TPX2, TNC, GRIN1, DISC1, PES1, VIM, DUSP1, CSN2, BIN1, ERAP2, TBX2, FLNA, SNX9, ARPP19, NLK, CLK1, NDFIP1, FZD8, PPAT, HMOX1, CLDN1, TP63, SKP2, RPL7, H2AZ1, FOXO1, NQO1, TYMS, RCAN2, MEF2A, DKK2, IFNAR2, RAB11FIP2, CXCL1, RPN1, KLF5, RGS19, SUPT16H, PCNA, SMARCA1, DUSP22, PPP2R3A, FBXO6, CYFIP2, MMP16, NEDD4, PLK1, NR3C1, KCNJ6, CTSH, RHOC, NRP1, ENPP1, TNIP1, GHR, ROBO3, TGFBR1, RPN2, GBP2, ODC1, LMNB1, TKT, KDR, SRP54, NF2, ADCYAP1, SFRP1, GBX2, CCNA2, CSTA, SMAD7, DCN, DNAJA2, CDK2AP1, GNB5, FZD2, H4C4, WNT2, CA9, SOD2, INHBA, TGFB2, SST, GRM1, RAF1, PTPN13, EIF3B, NOS3, FLI1, ACTN4, CCNA1, NSMAF, ARRB1, CCN5, GRN, HNMT, TBX5, STX7, U2AF2, SLC3A1, FKBP1A, CNN1, RRP1, STAT3, SYNM, ADAMTSL1, NEK1, STC1, RAB5A, BDNF, GRIA3, PTBP2, FIG4, FOSL1, TUBB, CTDSPL, EIF1AX, IL17RB, THEM4, EZR, CD8A, GNAQ, PKMYT1, EEF1D, CDC42, PHYH, SLC9A1, CDC14B, SLC2A5, COL1A2, SRSF1, EBF2, AGTR1, CPZ, HSP90AA1, HMMR, NFIA, GATA2, ATXN2, ABCE1, SMAD6, MAPK8, GSTM3, C3, TPBG, PDE2A, IL1B, NME1, ADAMTSL4, MRAS, SLC1A1, RGS4, MICB, STEAP3, TNFRSF18, IGFBP6, UTRN, EGFR, SREBF1, RBM15, HNRNPU, MGAT1, GSK3B, AMPH, SCLY, INSR, GBP1, GREM1, CCN1, PBX1, GNRHR, TRPC6, SLC7A2, SDHA, PTBP1, E2F1, XPO7, MYLK, CPM, EIF4EBP1, PAICS, SH3BP5, DPYSL2, NUP93, ABCB1, TOP1, LRRFIP1, ADGRL2, NCOR2, RBL2, FBL, NDN, FOXQ1, NREP, MAP3K1, SLC44A1, PSMC5, COL11A1, NRAS, MTR, TG, SPRED2, PSAT1, KCNB1, GGT1, TRIM28, MAPK1, MEIS1, HOXB5, SWAP70, FZD7, PDXK, KPNA2, SEC31A, EXOSC8, MYDGF, SEPHS1, VGLL4, LTBP3, RXRA, ANXA4, HHEX, CPT1B, SPOCK1, TFPI2, LAMP3, EGR1, SH2D4A, FHL2, YES1, BCCIP, KHDRBS1, DAB2, RBL1, NLN, BMP4, EIF3M, GAS1, HOXA13, EDF1, CPE, MKNK1, SLC1A2, NRG1, WDR77, S1PR3, INSIG1, CDKN2B, GAS6, GRK6, TTR, SPOP, HTR7, TPP2, CCR4, WNT16, PIM3, RPA1, EPAS1, APP, PPP1R7, HSPB2, NFIX, GGH, PRRX1, SEMA3A, ITGA6, ESX1, ATXN1, USP1, PRDX6, STS, CCN2, BACH1, TFAM, ELL2, CEBPB, SLC25A29, TCF7L2, KCNAB1, IPO5, ANXA7, TP53INP1, APEX2, PLPP3, PTPRF, MTMR1, HLA-A, HIRA, SLC31A2, CCL14, SMARCD3, RAD1, SLIT3, TACSTD2, TRIM16, S100A10, MTMR6, H6PD, NES, MTSS1, RBM39, FURIN, CDH6, MMP1, PPP1R3C, SLC22A3, NSG1, BIRC5, TAF4, FANCE, AURKB, CPEB1, FKBP5, IDS, PTPRB, SLC1A5, TGOLN2, RRAS2, STOM, NR2F2, LCP1, NOVA1, BAG4, PRMT5, TJP2, NUMA1, SLC16A1, MAN2A1, DAPK1, RAPGEF6, CALD1, KMT2C, SPG7, TNFAIP3, ARHGDIA, XPO1, SNRPN, SDC4, TOM1L1, CELF2, PPID, CADM1, MAP2K5, GRB10, MAD2L1, CUX1, SLIT2, SRP72, WNT5B, IGFALS, PAK1, ANXA2, SERPINE1, GABPB2, ZYX, MLLT10, PTGFRN, SENP6, WDR1, UBE2D2, PPARA, FEZ1, FGF5, ZNF423, VDR, PEX2, RNASE1, PDP1, RUNX3, TNFRSF11B, KRT7, PQBP1, ECT2, CCNB1, CXCL16, TBX3, ERN1, LEPR, STOML2, SFN, CYP1A2, AIMP1, RANBP1, MBD1, CREB3, EFEMP1, SOX6, CKS2, SYN1, NAP1L2, APOB, CDK8, PAK2, TMOD1, UBE2L6, SAG, VASP, KITLG, JAG1, CHTF18, SMC2, SFRP2, TJP1, NCBP1, SLC2A1, PPL, TLE4, DMD, SFTPC, BHLHE40, PSPH, RUNX2, IGF2R, CCL5, BCL6, TLR1, ANK2, MOB1A, TGFBR3, CKS1B, BRCA2, HOMER1, LY96, AJUBA, FOXH1, GORASP2, S100A4, GGTA1, BAX, TBP, TIA1, ITGB4, FBN1, SNTG1, RAB4A, CFLAR, STMN1, CD55, ZNF281, EP300, SIRT1, CTNNB1, MYBL1, RAB11FIP1, CDC20, SHC1, DPYSL5, U2AF1, BSG, MEIS2, ACOT2, AURKA, GFPT1, RGS7, ALYREF, ROBO1, STRADB, MAN2A2, PPFIA1, PTK2, HAT1, CCDC6, BCL2L1, MPRIP, WASL, GIPC2, WIF1, IFRD1, CPT1A, ACIN1, CSE1L, SP6, PRMT2, MAFB, NR1I2, AHR, HOXA11, SEC22B, HK2, HFE, WWOX, MECOM, PIK3R1, EMP1, MAP3K5, ITSN1, FABP4, PRELP, CD19, MYH9, PLAU, CHN1, IRS2, DLG4, ADCY2, SSTR1, TEAD1, NUP160, PAOX, HSPA14, BMP7, ITGA7, USP15, PRKG1, TAMALIN, PDGFA, GSR, STK39, CCN4, SNCA, MKI67, RYBP, SRSF5, FBRS, PRPF3, RARS1, PRP4K, PER2, ACTN1, PRL, NPTN, SMC1A, CIITA, MACROH2A1, PIK3CA, BAK1, KPNB1, GCNT2, GPX4, VCAM1, LTB, CSNK1A1, MR1, SRC, RAD51, SOCS3, SH2D3C, SLC25A19, STON1, ADAMTS1, MARK4, EBF1, CFL1, AKAP6, SP1, POSTN, PELI1, DUSP6, SERPINI1, TOR1AIP1, AKAP7, POLR2F, COL4A2, DAZAP1, MTRR, KIF3A, GJA1, KPNA1, MSH2, CHUK, MORF4L2, CERT1, GTF2B, EIF5, COL1A1
Column: 1471-2164-9-264-S3.xls-interactome-StartGene
Caption: differentially expressed genes identified from either NHDFs or HUVECs. The interactome consisted of over 2**3**  Additional file 3This file lists the detailed information about the interactome  Click here for file

Genes (1141): UGT1A6, CFH, PLA2G4A, RUNX3, PDLIM1, PRDX2, PLA2G10, CRABP2, HSPA4, TACC2, ADH5, PPARA, HLA-DMA, GNG2, IER3, BACE2, NES, SFN, TLE4, EPHA3, SHC3, CTSH, RAB11FIP2, TXNIP, TERT, LTB, POMC, ARFIP2, TAF4, CPOX, PRELP, RBP1, MGP, SCIN, SMAD6, EXOSC9, CSNK1A1, CEBPB, SST, NEFL, RFC5, TAMALIN, DPP4, LITAF, GRK5, RGCC, CD55, KCNK15, OSMR, CCNA1, G6PD, ID2, NR4A2, HAPLN1, KRT18, ST8SIA1, PTPN14, MAP4, IFIT1, SRSF2, MMP16, ABCD2, POPDC1, HDAC4, PTGIS, WWOX, GNAI1, UBE2L6, MAPRE3, TBP, SPARC, PRP4K, DIAPH2, INSIG1, TCN2, NRN1, TREX2, WDR5, EXOC5, BASP1, EIF3M, NFE2L2, TKT, IGFBP6, LEF1, PAK1, TRIB1, RBBP4, ORC4, NDUFA1, NEDD4L, SKP2, S100A4, CDKN1A, PTH1R, PLA2G1B, SERPINI1, BTK, MIF, CPEB1, TOR1AIP1, PKMYT1, RND3, PRMT2, TRPC6, SOCS6, COL1A1, S1PR3, PBK, PMS1, CDK5R1, CP, STX12, CDK8, CDC14B, ROM1, FEZ1, BNIP1, CSTA, CYFIP2, SH3GL2, MGST1, ARF4, CD248, BCL3, RBM14, PARP1, SREBF1, ANK2, RO60, GAL, MELK, TLR1, NEK2, SERPINA6, MCM5, MIS12, TUBB, SLC6A4, FBL, NTS, PLOD1, NUP62, STMN2, DCN, YAP1, FOSL1, ANK3, NOS3, GCG, SLC7A2, CHGA, CD9, NAP1L1, FLT1, TNPO1, VCAM1, ZNF281, HBB, HSPG2, PDE1C, CDK2, HELZ2, EIF3J, MEIS2, AHR, LEP, BUB1, E2F1, KCNJ11, MAP3K5, CRYAB, YEATS4, H6PD, RBL2, MAP2K4, DUSP4, CLN8, TIMM44, CDC7, GAS1, TGFB2, DUSP1, RPE65, NPM1, PTER, NTRK1, CDH11, PSMC5, MMP1, GIT1, LOX, PPAT, SAP30, ITIH4, FADD, ERAP1, PTPRF, EPAS1, LMNA, MKNK1, CNN1, KLF4, TNFSF18, RGS19, PRMT5, ARHGAP5, STAT1, PDE4D, AKT3, SCG5, GORASP2, XPO4, ALDH1A1, PPL, BMPER, IL36B, GGA2, NFIB, IFNAR2, EZR, MYO1D, LALBA, GORASP1, CKS1B, BCL2L1, CCDC6, NDN, TPM4, HOXA13, TRIM21, ETFA, DUSP6, MMP13, NF2, NAMPT, GFPT1, PPARG, MAP3K1, IGFBP2, PSAP, SOD2, IL6, MLPH, ACVR2A, CYP51A1, MNT, CSF1R, CSN2, MAT2A, HDAC5, PTK2, MYBL1, ATF3, PTX3, CD19, CPT1B, MSTN, PDE4C, GCA, RBL1, HMGA2, NET1, CD8A, BGN, PAX5, HOXD10, MADCAM1, AMPH, TIA1, PEX2, LEPR, IFNA1, SERPINE1, ENPP1, NTF3, NCAM1, UNC5B, VEGFA, CCR4, VEGFC, PCNA, LDB2, CREB3, FLI1, BCL6, HNRNPH3, ALDH2, FCER2, PGK1, NRXN1, TXN, NISCH, FABP4, GM2A, FBRS, MRAS, CLDN1, IL1B, KAT2B, F2RL2, KRT7, YES1, CASP8, TP53, ZMYM2, NOP58, PXDN, EPHA4, HNRNPK, TCF7L2, NR4A1, PERP, TAC1, STMN3, KCNA2, EZH2, GTF2B, TAF11, FBXO4, ACO1, DCTN1, SNRPA, COMT, PITX2, KLF3, ODC1, WNT1, NR1I2, BHLHE40, TMED2, MMP28, CACNA1A, RANBP1, ANXA2, CD81, ABCF2, MAP2K5, CCN4, PSPH, SOCS2, LAMB1, SNRNP27, FZD2, CS, STEAP3, STAT3, ANGPTL4, NR3C2, CD79A, PPIH, AGTR1, DMD, PTBP1, OPN3, AKAP7, MCM3, SOX9, BCL2, RBM39, UBE2B, CCN5, IFI27, SLC7A5, SMAD7, SKP1, MAGOH, C1S, APOB, GIPC2, MTHFD1, TOPBP1, NQO1, MAN2C1, ETS1, SCHIP1, PLAU, PHB1, CD99, HSPA8, RXRA, RAB11FIP1, WNT5B, HFE, DLG4, CYB5A, CYP1A1, SERPINB1, PRNP, RGS7, NHS, RPA1, PSMD8, HAT1, EIF3B, ANXA7, KRT14, WASL, ARF3, HGF, TFRC, NDRG4, FGF2, FOXM1, BIN1, HSPB2, SOX6, MAD1L1, ANGPT2, CSE1L, HNRNPU, RACGAP1, CLU, COL6A1, MOB1A, NCOR2, RRM1, PHLDA1, SHROOM3, BAX, KPNA3, ATXN1, DCLK1, EIF1AX, RGS4, CA12, SUN1, KCNA4, PIK3CA, STON2, H2AX, MAOA, ALYREF, TGM2, H3-3A, HK2, DNM1, FLNA, NUCB1, PIM3, GABBR1, PRDX6, MET, ROBO1, SPTBN1, TGOLN2, SNX9, CASP3, MCM7, OXTR, PER2, SRI, GLRX, CD34, EP300, SH3BP5, FOXA2, GOLGA2, STK39, GRM5, GSK3B, NRP1, FZD7, TH, TEAD1, CDK7, GFM1, PAK2, DUSP22, GATA2, NUP93, H2BC21, CLIC4, FST, ITPR3, ZYX, MECOM, U2AF1, RRM2, IRF3, GJA1, NUDT6, MYLK, USF1, CDX1, KRAS, CCNA2, SPOP, SOCS3, MEF2A, LIMA1, HNRNPAB, CSRP1, FABP5, PLK1, CYP1B1, BMP1, ETV6, NFIX, SFRP1, PTN, NDUFAF4, HCK, PTGER4, TRIO, ARIH1, RGS2, RAC1, HMMR, SEMA3A, MBP, KCNK3, ZNF74, FGF5, THY1, TGFB1I1, CD59, OGT, GLIPR1, HSPA9, F2R, IGFBP5, NRAS, NUP98, LAMC1, TJP1, CREB1, TP63, CCND2, CYP4F3, PTTG1IP, AKR1B1, EPRS1, ATF4, KMT2C, CIITA, EIF4EBP1, KCNAB2, EXOSC5, FKBP5, SHC1, GFRA1, SLC1A2, ALOX5, CXCR2, RAPGEF6, TSC22D1, TGFB1, DDR1, PTH, CDC42, HIRA, TTR, ECM1, CSF1, RAC2, FEN1, SUPT5H, GIPC1, MYC, DNER, SFTPC, IGFALS, GRIN1, CDH1, PTGS2, GBP1, HSPA2, RPH3A, GPX1, CD44, SGK1, S100A10, SPRY2, MAP2K7, GPX3, CHORDC1, CA2, SRD5A1, DPYSL5, DPYSL2, VAMP1, NRIP1, SAG, WNT5A, LYVE1, LPXN, GGT1, HMGB2, CAT, INCENP, CDC42EP5, ADAMTSL1, SRC, CTSS, ENTPD2, NFIA, NREP, NRP2, POLR2A, TRIOBP, DKK1, NUP205, FBXO5, EVL, IGF1, RB1, TBX5, IFRD1, FBXO6, PENK, PSEN1, PDGFA, CUX1, CCK, RHOC, PRKAR2B, FN1, IDH1, ADRA2A, MLLT10, SLC16A4, PPP1R13B, PTPN13, UEVLD, ROBO2, CAD, FAS, PRKCD, KHSRP, ZEB1, UCP3, AKAP13, EPB41L3, ITGB4, NRG1, STOM, CENPA, IGF2R, PRPF3, BOP1, BCL2L11, IL5, CXCL12, CTSA, PRRX1, UBE2N, ANXA4, RAB11A, CCNB2, MYL2, NDST1, BUB1B, ITSN1, EXT1, ENPP2, MICB, AURKB, MSH2, CDKN2A, SNAP23, GSTM5, CDC42BPA, TNFRSF11B, SCLY, HOMER1, COL4A2, RYR1, GRB10, CSH1, PLEC, LCP1, RAD18, SEMA3C, FMR1, ACTN1, BNIP3L, CNTNAP1, TJP2, TGFBR3, SRSF1, PDLIM5, THBS1, ITGA6, MAPK8, ZFPM2, TPD52L1, TNFAIP3, GNAQ, MC2R, DNAJA2, SNRPN, PTBP2, LGALS3, PCOLCE, HDAC7, FZD8, TAF6, PAPSS2, RAB3A, SFRP2, SLC25A5, JAG1, JAK1, GH1, PRPF40A, KPNA2, ARHGDIA, PRIM2, PMAIP1, RPN2, IL2RA, IL25, ABCB1, VTI1A, AQP1, IGF2, LY96, GSR, CXCL1, NUMA1, IGSF8, WFDC1, ACTA2, RAF1, NOTCH1, MZF1, SLC1A1, SLC40A1, LIPA, PBX1, RARA, HSPA1A, RPN1, RUNX1, RCAN2, IBSP, SNCA, CCL5, TFDP1, CDC37L1, MGAT1, FURIN, KITLG, GZMB, TOP2A, BSG, PPFIBP1, FOXP1, CCNB1, GSTM1, CD47, APOD, BMP4, UTRN, BAZ1A, FANCA, ZFAND5, TNC, TNFAIP8, RAB27A, CHUK, GPR37, GRM1, DAPK1, ZFP36L1, AJUBA, AKAP1, GLUL, PIGR, PTGFRN, TRAF2, STRADB, XPO1, BAK1, TBX3, RCAN1, MKI67, MAP2, CENPE, RAP2A, CCL4, TFPI2, RAB5A, FKBP1A, PGR, MYOG, WNT7A, EBF1, KCNK9, GREM1, PTCRA, APP, BMP2, FGD1, STMN1, SERPING1, CCN2, GSTT1, CDKN2B, HSP90AA1, CPM, FKBP4, SSTR1, TAF12, TYR, SLC2A4, COL4A6, VIM, C3, LMNB1, NSG1, DSP, PDCD4, TRIM28, IGFBP3, INHBA, MTMR9, IL10, MYO6, NEDD4, AURKA, VASP, MTR, CCNE2, TP53INP1, NR2F2, PFN2, MGAT5, RBPJ, EDF1, SMC1A, SLC31A1, EHD3, SMAD4, GPD2, CNTNAP2, SLC2A1, SOCS1, OAS1, PPID, SP1, PQBP1, ICAM1, UHRF1, H4C4, SEC31A, DLC1, VDR, EDNRA, SKAP2, OSTM1, PDE3A, HLA-A, NKX2-5, IFNG, TERF2IP, AVEN, DAB2, CFTR, CYP1A2, PIK3R1, NEU1, DAD1, IRS2, COL1A2, STC1, ADM, ADCYAP1, CPT1A, IRAG1, KRT10, ANTXR1, CENPC, CPS1, AKAP6, UBE2D2, PSEN2, NGF, EEF1A2, MGAM, RUNX2, HDAC1, MAP4K4, FGF6, KIF3A, BRAF, PKP4, GHR, SLC20A1, DST, GPX4, RIDA, SIRT1, ELMO1, CACNA1C, NOS2, TRIM24, VTI1B, EPB41, ACSL1, VEZF1, TFAP2A, TBX2, SLC1A4, KPNA1, KCNH2, NCOA2, CDK2AP1, OLFM1, EIF1, PLCG2, POSTN, OSBP, EIF5A, ITCH, FOS, KLF5, EEF1A1, RAB4A, COL14A1, SLC39A2, SDC4, CCNG2, COL4A1, NOTCH3, ITGB3, PRKCA, APOBEC1, SNX2, FOXH1, SLC9A1, RAD51, APBA1, RIN2, NNT, TYMS, BACH1, CFLAR, PTGS1, CD40LG, FHL2, ERN1, GAS6, CSF2, PRKG2, CASP4, ACTN4, PDK4, RASA1, ADRB2, SLC5A1, TOP1, SCGB1A1, GPT, TNF, EGR1, ARL3, KIF23, MCAM, CKS2, PTGDS, DPYSL4, MBD1, TPP1, ECT2, SLC3A1, AKAP10, BCAT1, MGST3, STIP1, ERC1, TG, TRHDE, SLC25A29, EGF, HMOX1, CA9, APC2, TRAF3, SMARCC1, VCAN, KDR, MYOD1, MAD2L1, MDM2, CFL1, DLG1, IL17B, TGFBR1, KIF4A, EPB41L2, COL11A1, PPFIA1, BDNF, STC2, ACVR1, RRAS2, CCNDBP1, INS, MAN2A1, HNMT, SULT1A3, PHIP, COL3A1, KCNJ6, HBEGF, ANGPT1, BMP7, MMP14, WNT2, TRA2A, DHX9, TPX2, SYNRG, BID, NOLC1, DKC1, RHOA, SMC2, BIRC5, ZNF85, GNRHR, NPTX1, TP53BP2, TP53I3, VCL, NR1H4, RORA, TMOD1, ADH1B, CTBP1, ASAP1, CALD1, GCNT2, NME1, GABBR2, FGFR2, KHDRBS1, HHEX, TFPI, SCARB1, SRSF5, TAGLN, FOXO1, EEF1D, SMC3, ATP7A, MAPK12, AKAP5, SUPT16H, EIF5, AKT1, CLK1, TACR1, UBE2G2, ROR2, STS, BTG2, RASAL2, F2RL1, ATF5, NFKB2, MAPK1, FYN, ADAMTS1, THBS2, PRC1, RUFY1, PRPH, INVS, SYN1, GGTA1, KCNB1, ADCY2, BRCA2, F3, MPP3, TUSC3, FBLN2, CDKN3, U2AF2, KIF20A, CDC20, GNB5, RYR2, SUZ12, GRIN2B, SERTAD3, PITX1, HOMER2, CTNNB1, PRKCZ, VAMP4, MAPK3, CACNA1S, ISG15, GMNN, DAZAP2, CDC6, PTMA, WNT4, JUN, AGT, CNR1, TACC1, DNAJB1, MAGED1, CPSF2, CCPG1, FOXF1, ARPP19, ALDOA, CCN1, RARS1, FBN1, PRL, CLEC3B, NDC80, EGFR, NOVA1, TOM1L1, TNIP1, UBE2L3, PICALM, CDH2, BUB3, ETS2, NAA15, NR3C1, RAD1, RAD23B, PTP4A2, KIF11, PDE2A, RFC3, KALRN, RAB6A, CLEC4A, IFNGR2, BCOR
Column: 1471-2164-9-264-S3.xls-interactome-EndGene

Genes (29): PRL, PPARG, SRC, IL6, FGF2, EP300, BCL2, MAPK8, IGF1, MAPK1, NR3C1, VEGFA, HGF, IL1B, MAPK3, SP1, TP53, AKT1, CDKN1A, RAF1, TGFB1, STAT3, EGFR, RAC1, CREB1, NGF, AGT, JUN, MYC
Column: 1471-2164-9-264.nxml--Gene
Caption: differentially expressed genes identified from either NHDFs or HUVECs. The interactome consisted of over 2**3**  The most connected thirty molecules in the interactomeTGFB1TP53IGF1MAPK1FGF2PDGFAKT1SRCJUNAGTSP1IL6IL1BNGFBVEGFMYCMAPK8HGFRAF1MAPK3CREB1EP300EGFRCDKN1ARAC1STAT3BCL2PRLPPARGNR3C1

Paper: PMC2435557
